Paper: PMC10792405
Source: Rummagene, which extracts columns of genes from supplementary tables. Genes are given as human symbols even where the study used another organism, and not in the table's order.

Column: etm-27-02-12358.nxml-Table_I-Gene
Genes (6): SIRT1, BDNF, NTF4, NGF, DLG4, GAPDH
